Paper: PMC4740268
Source: Rummagene, which extracts columns of genes from supplementary tables. Genes are given as human symbols even where the study used another organism, and not in the table's order.

Column: nihms701291.nxml--Gene
Caption: not for the more widely expressed cornichon family AMPA receptor auxiliary protein 2 (CNIH2) (**Table 3**)  Computational genetic analysis of interstrain differences in physical dependence on morphineCNIH3CACNG8GRIA1GRIP1GRIA2CNIH2DLG4
Genes (7): CACNG8, CNIH2, CNIH3, DLG4, GRIA1, GRIA2, GRIP1
